Gene lists read by software from the paper's tables and supplementary files (Rummagene). Names were converted to human gene symbols, whatever the organism studied; row order is not kept.

Genes (6): CXCL14, FGF21, IL6, NRG4, PRDM16, VEGFA
Column: fendo-12-652246.nxml--Factors

Paper: PMC8185286
